Gene lists read by software from the paper's tables and supplementary files (Rummagene). Names were converted to human gene symbols, whatever the organism studied; row order is not kept.

Genes (25): ADGRD2 ADPRHL1 CELSR3 CFAP73 CLEC3B DTHD1 FRZB GNG7 GRB14 HOXB9 ITGA5 NOSTRIN ODF4 OLR1 PLAU PTX3 RSPO1 SPIB SPINK1 STC2 SYT14 TIMP4 TRIML2 ZFR2 ZNF541
Column: peerj-08-9701-s001.docx-0-Supplement_Table_1_Univariate_Cox_regression_analysis_of_RNAs_involved_in_risk_signatures_10
Caption: signatures (DElncRNAs and DEmRNAs with p < 0.001, and DEmiRNAs with p < 0.05) (**Table S1**)  Univariate Cox regression analysis of RNAs involved in risk signature  Click here for additional data file

Paper: PMC7500352
